Paper: PMC11976417
Gene lists read by software from the paper's tables and supplementary files (Rummagene). Names were converted to human gene symbols, whatever the organism studied; row order is not kept.

Column: mmc1.docx-0-Gene
Genes (7): FASN PPARGC1A HDAC1 UCP1 TP53 MIER2 GAPDH

Column: mmc1.docx-1-Antibody
Genes (5): HDAC1 PPARGC1A MIER2 GAPDH TP53
